Gene lists read by software from the paper's tables and supplementary files (Rummagene). Names were converted to human gene symbols, whatever the organism studied; row order is not kept.

Genes (867): ABCA1, ABCA2, ABCA3, ABCA8, ABHD15, ABHD8, ABL1, ACOT7, ACY3, ACYP2, ADAM12, ADAMTS10, ADAMTS15, ADAP1, ADARB2, ADD2, ADGRD1, ADGRL4, ADGRV1, ADISSP, ADORA1, AEBP2, AFF1, AFF3, AGPAT3, AHRR, AJAP1, AK5, AKAP19, AKIP1, AKR1A1, AKR1E2, ALDOB, ALDOC, ALK, AMN1, AMOTL2, AMPD2, AMPD3, ANAPC7, ANKFY1, ANKRD55, ANKRD6, ANO1, ANXA2, AOX1, AP2A2, AP2B1, APBA2, APBB1, APLNR, APLP1, AQP1, ARFGEF3, ARG1, ARHGAP23, ARHGAP25, ARHGAP9, ARHGDIB, ARHGDIG, ARHGEF10, ARHGEF17, ARHGEF3, ARHGEF7, ARPC4-TTLL3, ARSB, ASB4, ATF7, ATM, ATP11A, ATP8B4, ATP9B, AURKC, B3GNT5, B9D1, BABAM2, BAG3, BCL9L, BCO2, BHLHE41, BICRAL, BOK, BRD1, BRD4, BRD9, BTBD1, BTN3A3, C10orf90, C1GALT1, C1QL3, C1QTNF1, C1QTNF8, C1orf162, C1orf52, C3orf49, CABLES1, CACNA1B, CACNA2D1, CACNA2D2, CACNB4, CACNG2, CALML4, CALN1, CAMK2A, CAMK2B, CAMK2G, CAP2, CAPN2, CAPZB, CASP2, CASZ1, CAVIN3, CC2D2A, CCDC106, CCDC136, CCDC159, CCDC180, CCDC40, CCDC57, CCDC61, CCDC68, CCDC77, CCDC80, CCDC9B, CCM2, CCNA1, CCR10, CD300A, CD9, CDC42, CDC42BPA, CDC6, CDH12, CDH18, CDH23, CDH3, CDH4, CDK6, CDRT4, CDYL, CELF2, CELF4, CELSR1, CELSR3, CENPV, CES4A, CFAP20, CFAP53, CFLAR, CHCHD6, CHD7, CHGB, CHL1, CHLSN, CHRNB1, CHRNB2, CHRNB4, CHST8, CILP2, CKMT1A, CKMT2, CLASRP, CLCF1, CLEC1A, CLEC4M, CLPB, CMIP, CMYA5, CNDP1, CNOT12, CNTFR, CNTNAP1, CNTNAP2, CNTROB, COL13A1, COL14A1, COL28A1, COL5A1, COLEC12, COLQ, COPE, CORO2B, COTL1, COX15, CPEB2, CPLX2, CPNE4, CPNE5, CRB2, CRHR1, CRHR2, CRTAC1, CSF1, CSMD2, CSRNP1, CSRP1, CTBP2, CTSZ, CXCR5, CXXC5, CYB5B, CYBC1, CYFIP1, CYP2S1, CYTH1, CYTH3, DAB2IP, DAPK2, DBNDD2, DCDC2, DCK, DCLK1, DDIT3, DDR2, DENND2B, DGLUCY, DICER1, DIP2C, DIRAS1, DLC1, DLK1, DLL3, DMRTA2, DNAH10, DNAH9, DNAI7, DNER, DNMT3A, DOC2A, DOCK1, DPP6, DRC10, DRC8, DRICH1, DSG2, DTX1, DYNC2I1, E2F3, ECE1, EEF1A2, EEF1D, EGFR, EGR2, EHBP1, EHMT1, EIPR1, ELAVL3, ELF2, ELMOD1, EML2, EML4, EML6, ENAH, ENOX1, ENPP6, ENPP7, ENTPD1, ENTPD7, ENTREP2, EPB41L4A, EPHB2, EPHX1, EPS15, ERP29, ESRRG, ESYT3, ETFRF1, ETV1, ETV4, ETV6, EXOC3L2, EXOC6, EXOC6B, EZH2, FABP6, FAF2, FAM107B, FAM114A1, FAM167A, FAM168B, FAM53B, FAT3, FBXO31, FCGRT, FCSK, FERRY3, FEZ1, FGF12, FGF14, FGF17, FGF8, FGF9, FGFR3, FGGY, FHAD1, FHIP2A, FHL2, FILIP1, FKBP10, FLI1, FLNB, FMNL2, FOXJ2, FOXP1, FRMD4B, FRMD5, FRY, FSBP, FSCN2, FURIN, FYN, FZD1, FZD6, GABBR1, GABRA4, GAD1, GALNT2, GALT, GAPDH, GCK, GDPD5, GFRA1, GFRA3, GIMAP6, GLIS1, GLTP, GMDS, GNA12, GNAO1, GNAZ, GOLGA7B, GPNMB, GPR158, GPR18, GPR21, GRAMD1B, GRAMD2B, GRB2, GRK5, GRM1, GSTM5, GTF2F2, GUCA1A, HBEGF, HDAC3, HEATR4, HEMGN, HEPN1, HEY2, HHATL, HIF3A, HIP1R, HLA-DPA1, HLA-DPB1, HMOX2, HNRNPF, HPCAL4, HSF4, HSPB3, HSPG2, HTRA1, ICAM3, IER2, IFIT2, IFNGR2, IFT140, IFT56, IGSF9B, IL16, IL17D, IL17REL, IMMP2L, INF2, INPP4A, INPP5A, INSYN1, INSYN2A, INTS1, IPCEF1, IQCK, IQCN, ISLR2, ITGA2B, ITPKB, ITSN2, JAKMIP1, JAKMIP3, KASH5, KATNIP, KCNA2, KCNA3, KCNAB1, KCND3, KCNE3, KCNG3, KCNH4, KCNH5, KCNJ13, KCNMA1, KCNN3, KCNRG, KCNT1, KCTD2, KCTD4, KCTD6, KIF13A, KIF26B, KIF2A, KIF7, KIRREL3, KLF6, KLHDC8A, KLHL14, KLHL23, KLHL26, KLHL32, KPTN, KRCC1, KRT7, KRT72, LALBA, LAMB1, LAPTM5, LCLAT1, LCN15, LDB3, LDLRAD3, LFNG, LGALS3BP, LGALS8, LGI4, LGMN, LHFPL6, LITAF, LLGL1, LMF1, LMO7, LMTK2, LMX1B, LNX1, LPIN3, LPP, LRAT, LRBA, LRFN1, LRMDA, LRRC26, LRRC32, LRRC38, LRRC4C, LRRFIP1, LRRK1, LRRN3, LRRTM4, LRTOMT, LSM14B, LSS, LY6K, MAB21L1, MAB21L2, MACF1, MACIR, MAGI2, MAK, MAML2, MAN2A1, MAP3K6, MAP4K4, MAPK7, MAT2A, MBD1, MBD6, MBOAT7, MCF2L, ME3, MED23, MED27, MEDAG, MEIS1, MELTF, MET, METRNL, MGAT5, MICAL2, MIDN, MLLT10, MLLT6, MND1, MOG, MOV10, MPND, MSI2, MSRA, MTUS1, MVB12B, MYH10, MYH6, MYL5, MYO9B, MYOM2, MYOZ3, NAB1, NACC2, NAGPA, NALCN, NAPSA, NAV2, NBEA, NCALD, NCK2, NCKAP5, NCOR2, NDRG1, NDRG2, NDST4, NEBL, NEDD1, NEU4, NEURL1, NF1, NKAIN2, NKAPL, NLGN1, NLGN2, NLN, NMRAL1, NODAL, NOL4, NOM1, NPC1, NPHP4, NRG1, NRIP3, NRP1, NRP2, NTM, NUB1, ODC1, OLFML3, OPA1, OPCML, OTOF, PACS1, PACS2, PALM2AKAP2, PAPPA2, PAQR9, PAX7, PAX8, PCDH12, PCDHA1, PCDHA10, PCDHA11, PCDHA12, PCDHA13, PCDHA2, PCDHA3, PCDHA4, PCDHA5, PCDHA6, PCDHA7, PCDHA8, PCDHA9, PCDHAC1, PCDHAC2, PCSK6, PCYT1A, PDE4DIP, PDE6B, PDGFRB, PFN3, PGAM2, PGBD5, PGLS, PHACTR3, PHLDB1, PHLPP1, PHOSPHO2-KLHL23, PI16, PI4KB, PIK3C2G, PIK3CG, PIWIL3, PKHD1, PKN1, PKNOX2, PLCE1, PLCL2, PLD1, PLEKHA6, PLPP3, PLTP, PLXDC2, PLXNA2, PLXNB1, PLXNC1, PNMA1, PNPLA7, PON2, POR, POU2F1, PPFIA3, PPFIBP2, PPP1R13L, PPP1R3E, PPP3R2, PRDM16, PRDX6, PREX1, PRKAG2, PRKCA, PRKCE, PRKN, PROM1, PRRT1, PSD3, PSMB10, PTCH1, PTGER4, PTPRH, PTPRN2, PVALB, PYROXD2, QKI, QPRT, RAB4A, RAB8B, RABGAP1, RAD54B, RAD54L2, RAI1, RALGDS, RANBP10, RASA3, RASAL1, RASD2, RASGEF1C, RASGRF2, RASSF5, RAVER1, RBFOX1, RBFOX3, RBM19, RBM26, RBP4, RCC2, RCOR2, REEP2, RELL2, RFX2, RHBDD2, RIMS2, RIOX1, RIT2, RNASET2, RNF144B, RNF157, RNF213, RNF220, RNF4, ROBO1, RP1L1, RPP25, RRAGD, RREB1, RRS1, RSPH14, RSPO2, RSU1, RTN4, RYBP, RYR1, SASH1, SBK1, SBNO2, SCARB1, SCG5, SCN5A, SCN8A, SCOC, SCUBE3, SDCCAG8, SDHB, SDK1, SEC14L5, SEMA4D, SEMA7A, SERPINA10, SERPINI1, SFMBT2, SFPQ, SFTPA1, SGK1, SGPL1, SH3BP4, SH3BP5, SH3D19, SH3PXD2B, SHANK1, SHBG, SHISAL1, SHROOM3, SIGLEC12, SIGLEC7, SIK3, SIX3, SLC11A1, SLC12A5, SLC15A3, SLC15A4, SLC16A4, SLC20A2, SLC26A6, SLC27A1, SLC29A3, SLC31A2, SLC35C1, SLC35F3, SLC38A6, SLC39A6, SLC45A1, SLC45A4, SLC6A12, SLC7A8, SLC9A9, SLFN12L, SLIT3, SMARCD2, SMOX, SNED1, SNRK, SNX10, SNX22, SORL1, SPATA13, SPATS2L, SPG21, SPOCK2, SPON1, SPPL3, SQSTM1, SRARP, SREBF1, SRPK2, SRRM2, SRRM3, SSBP3, SSBP4, ST7, STK11, STK24, STN1, STX10, STXBP5, SULF2, SULT1C2, SYN2, SYNJ2, SYT13, TADA3, TAFA2, TAMALIN, TBC1D22B, TBC1D7, TBX1, TBX4, TC2N, TCERG1L, TCP11L1, TEAD1, TEAD3, TECR, TENM2, TENM4, TESC, TFAP2E, TFDP1, THADA, THBS2, THOC7, TIRAP, TJAP1, TJP1, TM9SF2, TMCC2, TMED3, TMEM120B, TMEM140, TMEM163, TMEM185B, TMEM204, TMEM205, TMEM229A, TMEM63A, TMEM63B, TMOD2, TMPRSS2, TNK2, TNS1, TNXB, TPCN1, TPM1, TRAF5, TRAPPC1, TRAPPC9, TREM2, TRERF1, TRIM13, TRIM54, TRIM7, TRIP13, TRPS1, TRPV1, TRPV3, TRRAP, TSC22D1, TSPAN18, TTC7A, TTLL5, TTLL7, TUSC3, TVP23C-CDRT4, TYRO3, U2AF2, UACA, UBAC2, UBE2N, UBE2O, UBE4B, UCMA, UCN, UHRF1, USH1C, USP10, USP3, USP7, VAV2, VCAN, VEGFA, VPS13D, VRTN, VTI1B, VWA5B2, VXN, WDFY2, WDR1, WIPF1, WNT7A, WRNIP1, WSB1, WWC1, XKR6, XPO6, YAP1, ZBTB20, ZBTB46, ZBTB7A, ZC3H4, ZER1, ZFHX4, ZHX2, ZNF146, ZNF514, ZNF621, ZNF827, ZNF837, ZZEF1
Column: 41398_2019_372_MOESM7_ESM.xlsx-Supplemental_Table_6-Supplemental_Table_6_Genes_to_which_an_aDMR_is_annotated_but_do_not_undergo_age-associated_changes_in_gene_expression_N_936
Caption: age-associated expression changes are highly enriched in expression-correlating aDMRs (OR = 8.58, p = 8.7**6**)  Supplemental Table 6

Genes (517): AAK1, ABCA7, ABLIM1, ABLIM2, ACLY, ACOT8, ACSL3, ACTR1A, ADGRV1, ADH5, ADPGK, AGA, AGL, AGPAT3, AK2, AKNA, AKT1S1, AKT3, ALAS1, ALDH4A1, ALDH5A1, ALMS1, AMOTL1, ANGEL1, ANGPTL2, ANK3, ANKRD10, ANKRD12, ANP32B, AOPEP, APOLD1, APTX, ARHGEF10, ARHGEF10L, ARK2C, ARMC1, ARSA, ASCC3, ASH2L, ATF2, ATF4, ATF7, ATG7, ATIC, ATOH7, ATP2B2, ATP2B4, ATP5IF1, ATP5MK, ATXN3, AXIN2, BABAM2, BAIAP2, BANP, BAP1, BBOF1, BCAN, BCAP29, BCAS1, BCL11A, BCL6, BDNF, BPHL, BRMS1, C12orf57, C1orf115, C1orf74, CA12, CACNB2, CALCOCO1, CALN1, CAMK1G, CAMK2N2, CAMK4, CAMKK2, CCDC88A, CCNL2, CCNY, CCNYL1, CD52, CDC37L1, CDC42SE2, CDH4, CEACAM1, CFAP410, CGRRF1, CHD9, CHERP, CIAO1, CKLF, CLASP2, CLCC1, CLCN3, CLIP3, CLK4, CMPK1, CMTM4, CNPY3, COL6A1, COPS7A, COQ5, CORT, COX5A, CPEB4, CPNE7, CREB5, CRH, CRYM, CSNK1A1, CSNK1D, CSRP2, CTBP1, CTDSP2, CTDSPL2, CTSB, CWF19L2, DAAM1, DAB2IP, DCLK2, DCN, DDIT4L, DDT, DDX19A, DELE1, DGCR2, DHX8, DIAPH1, DIDO1, DIRAS2, DLG2, DMAC1, DNAJB12, DNAJC10, DOK4, DOP1A, DPF3, DPY19L1, DTNBP1, DUSP16, DYRK1A, DZIP1, EDIL3, EFEMP1, EGFR, EIF4B, EIF4G3, EIF5B, ELOA, ELOVL5, EML4, EPB41L1, ETS2, EXOC6, EXOC7, EXTL2, FABP3, FADS2, FAM149A, FAM234B, FANCG, FBXL18, FBXO32, FBXO38, FBXO9, FBXW9, FGD4, FGFBP3, FGL2, FHL2, FIGNL1, FOSL2, FOXRED2, FUT6, GAD1, GAD2, GALNT10, GALNT13, GALNT15, GAPDH, GAS2L1, GBA2, GCC2, GEMIN6, GFM1, GGCX, GGNBP2, GLS, GOSR1, GPBP1L1, GPHRA, GRB10, GSE1, GSK3B, GTF3C3, GYG1, HAX1, HERPUD2, HIP1, HIVEP3, HMGCS1, HPS5, ICA1, ICA1L, IKZF4, IL11RA, INPP4B, IRAK2, ITIH5, ITPK1, IVNS1ABP, JADE1, JPH1, JPH3, KATNBL1, KCNB2, KCNF1, KCNH6, KCNIP2, KCNIP3, KCNJ16, KCNK9, KCNMA1, KCTD1, KHDRBS1, KIAA0586, KIAA1549, KIDINS220, KIF21B, KLHL24, KLHL27, KLHL3, KMT5A, KRIT1, KTN1, LAMA2, LBH, LDLRAD4, LGI3, LIN7C, LIX1L, LRATD2, LRP8, LRRC4, LRRFIP1, LXN, LYL1, LYNX1, LYSMD2, MAF, MAFK, MAP2K2, MAP3K5, MAPK9, MAST2, MBOAT2, MBP, MBTD1, MCTP1, MESD, MIEF1, MIF, MIGA1, MLLT11, MMACHC, MPHOSPH8, MPP3, MPPED2, MPZL1, MTG2, MTHFD1L, MTRFR, MTURN, MYH11, MYSM1, NAP1L1, NCALD, NCAM1, NDUFB10, NDUFB2, NECAP2, NEK1, NETO1, NEUROD6, NFIB, NGEF, NIN, NISCH, NMT2, NMU, NNT, NOL3, NPHP3, NPTX1, NPTX2, NPY1R, NR2F1, NRF1, NRXN3, NSL1, NTRK3, NUB1, NUDCD3, NUDT1, NUMB, OCA2, OGA, OGDH, OSBPL1A, OTUD4, P4HA1, PA2G4, PBXIP1, PCDH17, PCDH7, PCDH9, PCMTD2, PCSK1, PDCD7, PDE12, PDE4B, PDE8A, PDS5A, PEX5L, PGAP1, PGLS, PHF20, PHKB, PIAS1, PIGV, PIK3R1, PILRB, PLA2G5, PLEKHA2, PLEKHA3, PLXNA2, PM20D2, POFUT2, POLR3A, PPIC, PPM1D, PPP2CB, PPP2R3A, PPP3CC, PPP6C, PRDM2, PRIM1, PRKAG2, PRKRIP1, PRSS3, PSMA3, PSMB4, PSMD14, PSMD6, PTPN13, PTPRD, QDPR, QNG1, RAB31, RAB5B, RABGEF1, RAC1, RASEF, RASSF5, RASSF7, RBBP6, RCAN1, RDH11, RETREG1, RGS4, RGS7, RHEB, RHOB, RHOBTB3, RIMBP2, RIMS1, RIOK3, RIPK1, RNF170, RNF24, RO60, RORB, RPA1, RPL37, RPS26, RRAGC, RRBP1, RRM1, RSBN1, RWDD2B, RYK, RYR2, SAMD10, SBNO2, SCAMP5, SCN1A, SCN2B, SCN3B, SEC23IP, SEC62, SEL1L, SELENOH, SEMA7A, SERGEF, SET, SFI1, SFT2D1, SGCD, SIN3B, SLC13A3, SLC1A1, SLC1A4, SLC30A6, SLC38A1, SLC39A8, SLC6A17, SLC75A1, SMAD5, SMARCC2, SMIM8, SMYD2, SNCA, SNRPN, SNX24, SNX3, SORBS1, SP110, SPATA7, SPHK2, SPRED2, SQSTM1, STAM2, STARD10, STAT3, STOX2, STX4, SUZ12, SYMPK, SYN2, SYNGR1, SYNPO2, SYT7, TACC1, TAF1C, TAF5, TBC1D15, TBCD, TCAF1, TCF4, TDRD3, TEF, TFG, TGFB2, TGFBR2, TIGAR, TIMM22, TLCD4, TMED4, TMEM11, TMEM165, TMEM259, TMEM267, TMEM86B, TNFRSF25, TOLLIP, TOPBP1, TOX, TPP2, TRADD, TRAF3, TRAF5, TRIM25, TRIM33, TSC22D1, TTC3, TUBG1, TXNDC17, U2AF1L4, U2AF2, UACA, UAP1, UBE2Q1, UBE2R2, UBIAD1, UBQLN1, UCK2, UNC13A, UNG, USP49, VASH1, VAV2, VEGFA, VGF, WDR45B, WIPI2, WNK1, WNK2, WWOX, WWP2, YIF1B, YIPF5, YWHAB, ZBTB18, ZFYVE9, ZMYM6, ZNF148, ZNF160, ZNF207, ZNF24, ZNF365, ZNF550, ZNF558, ZNF576, ZNF654, ZNF664, ZNF706, ZNF805, ZWILCH
Column: 41398_2019_372_MOESM12_ESM.xlsx-Supplemental_Table_11-Supplemental_Table_11_Expression-based_MDD-associated_genes
Caption: subjects31. DNAm data were available for analysis for 521 of these genes (Supplemental Table **11**)  Supplemental Table 11

Genes (76): ABCB9, ACTR5, ADAMTSL3, AKT3, ALDOA, AMBRA1, ANKRD44, ANKRD63, ANP32E, ARL3, ATP2A2, ATPAF2, ATXN7, BCL11B, BRINP2, BTBD18, C11orf87, CACNA1C, CACNA1I, CACNB2, CD46, CDC25C, CENPM, CENPT, CHADL, CILP2, CLCN3, CNTN4, COA8, CSMD1, CUL3, CYP26B1, DGKI, DNAJC19, DND1, DPP4, DPYD, DRD2, EPC2, FANCL, FES, FTCDNL1, GALNT10, GLT8D1, GPM6A, GRIN2A, GRM3, GSDME, HCN1, IGSF9B, IMMP2L, IREB2, KDM4A, LRP1, MAD1L1, MAN2A1, MSL2, NOSIP, NRGN, PRKD1, PTGIS, RERE, RGS6, SATB2, SLC39A8, SMG6, SNAP91, SNORC, SNX19, TCF4, TMTC1, TRANK1, TSNARE1, ZNF536, ZNF804A, ZSWIM6
Column: 41398_2019_372_MOESM10_ESM.xlsx-Supplemental_Table_9-Supplemental_Table_9_Lists_of_SZ_AD_and_MDD_risk_genes_used_for_enrichment_analysis
Caption: the GWAS-associated common variants27,28, or being one of the genes associated with rare deterministic mutations2**9**  Supplemental Table 9

Genes (40): ATP2A2, BCL11B, BRINP2, C11orf87, C12orf42, CACNA1C, CACNA1I, CACNB2, CNTN4, CSMD1, CUL3, CYP26B1, DRD2, EPC2, FUT9, GALNT10, GPM6A, GRAMD1B, GRIN2A, GRM3, HCN1, IMMP2L, MAD1L1, MAN2A1, MMP16, PLCH2, PRKD1, RIMS1, SATB2, SLC39A8, SNAP91, SNX19, TBC1D5, TCF4, TLE2, TMTC1, TSNARE1, ZNF536, ZNF804A, ZSWIM6
Column: 41398_2019_372_MOESM10_ESM.xlsx-Supplemental_Table_9-Unnamed_1
Caption: the GWAS-associated common variants27,28, or being one of the genes associated with rare deterministic mutations2**9**  Supplemental Table 9

Genes (24): ABCA7, APP, BIN1, CASS4, CD2AP, CD33, CELF1, CLU, DSG2, EPHA1, FERMT2, HLA-DRB5, INPP5D, MEF2C, MS4A6A, NME8, PICALM, PSEN1, PSEN2, PTK2B, RIN3, SLC24A4, SORL1, ZCWPW1
Column: 41398_2019_372_MOESM10_ESM.xlsx-Supplemental_Table_9-Unnamed_2
Caption: the GWAS-associated common variants27,28, or being one of the genes associated with rare deterministic mutations2**9**  Supplemental Table 9

Genes (17): ADGRV1, ARHGEF10, DCC, DISP3, DNAJC12, EPCAM, FSTL4, FYN, HERC4, KIAA0040, LHPP, MSH2, SEMA5A, SIRT1, SLC25A37, SOX11, SYT14
Column: 41398_2019_372_MOESM10_ESM.xlsx-Supplemental_Table_9-Unnamed_3
Caption: the GWAS-associated common variants27,28, or being one of the genes associated with rare deterministic mutations2**9**  Supplemental Table 9

Paper: PMC6351569
